Paper: PMC11095833
Source: Rummagene, which extracts columns of genes from supplementary tables. Genes are given as human symbols even where the study used another organism, and not in the table's order.

Column: v1.xml-Table_1-Gene_Name
Genes (5): ATM, PALB2, PRSS1, STK11, TP53
